Paper: PMC10839090
Source: Rummagene, which extracts columns of genes from supplementary tables. Genes are given as human symbols even where the study used another organism, and not in the table's order.

Column: DataSheet_1.docx-0-Specificity
Genes (20): CD27, CCR3, NCAM1, CD4, CD8A, CTLA4, HAVCR2, NRP1, LAG3, CD38, FAS, CCR7, TIGIT, VSIR, CARTPT, CCR5, IL7R, CD14, ICOS, CD28
